Paper: PMC4823264
Gene lists read by software from the paper's tables and supplementary files (Rummagene). Names were converted to human gene symbols, whatever the organism studied; row order is not kept.

Column: fninf-10-00014.nxml--A_10_loci_known_to_be_associated_with_Alzheimer_s_disease
Caption: Step **2**  Common GO Biological Process domains of gene hits from the Lambert et al. (2013) meta-analysisDRB5SORL1PTK2BSLC24A4NYAP1MADDNME8FERMT2INPP5DMEF2CCASS4APOEBIN1CLUABCA7CR1PICALMMS4A6ACD33CD2APEPHA1
Genes (20): CLU, ABCA7, CD33, EPHA1, FERMT2, MEF2C, CELF1, NME8, CASS4, SORL1, BIN1, PICALM, APOE, PTK2B, INPP5D, SLC24A4, CD2AP, NYAP1, MS4A6A, CR1

Column: fninf-10-00014.nxml--Gene
Genes (21): NYAP1, EPHA1, CASS4, MEF2C, BIN1, HLA-DRB5, FERMT2, SORL1, CR1, MS4A6A, ABCA7, NME8, CD2AP, SLC24A4, APOE, MADD, CD33, PICALM, PTK2B, CLU, INPP5D

Column: Table1.XLSX-TR_gene-Unnamed_3
Caption: non-autosomal genes 1671 genes remained and formed our stratum for sFDR. Supplementary Excel Table **S1**  Click here for additional data file
Genes (1666): KCNS3, CHMP7, PKD1L2, CLEC10A, TMC2, KCNC1, KLC3, HSP90B1, NECAP2, SEC22A, AGAP2, PGBD1, VPS25, PPP3CA, SLC25A47, AP3S2, RAB5C, SLC6A11, RAB23, CPNE3, DNER, TRPV3, TRPV4, HTR3C, SLC13A3, CLTC, SEC61A2, CACNA1B, VPS37C, ARHGAP33, RPH3A, MIP, TIMM10B, ZG16, RAB6A, KCNAB3, YWHAE, ATP6V1G3, STON1, ARFGEF1, WIPF3, LRP1, SLC30A5, SNX2, WASF2, KCNV2, CACNA2D2, LDLRAP1, KCNJ12, RGPD8, TXNDC5, RAB10, ZDHHC3, STX7, SLC8A3, SNX17, OLR1, AFTPH, SCARA5, ITGAV, PEX13, TMED1, NOSTRIN, KDELR3, GRK4, ABCD4, SLC39A5, KPNB1, CD5L, AP1G1, SIL1, OSBPL11, SLC61A1, RAB14, LCA5, DNAJC6, SLC5A9, LRP1B, SLC1A4, TRAM2, KCNK15, RAB33B, SLC2A4, G6PC2, ACKR4, LOXL4, SNX4, LTBP2, SLC36A2, SNAP91, KCNH6, VPS26B, SLC46A2, VAMP3, TIMM44, GJB2, CACNG6, TMED3, SV2A, RAB6B, BSND, SLC38A11, SLC39A3, SLC20A1, SLC43A3, ENTR1, EXOC7, SFXN4, SLC33A1, AP1B1, SLC35B1, KCNA2, TPTE2, SCFD1, AP2B1, AP3D1, SEC24C, KCNA5, SLC25A29, CSNK1D, TRAM1L1, SLC34A2, KCNJ4, SELENBP1, CCR5, XPO7, ATP8A1, TMEM37, CUL5, KCNH8, P2RY12, TPCN1, KATNB1, SPNS1, KIF18A, CYP27B1, NEDD4, SHH, ASIC3, CACNG4, ATP11B, TOMM20, POPDC1, MCOLN3, SLC15A1, DMTN, SNX24, KCNK13, KCNT1, KCNG2, SPIRE1, WIPF1, TNPO3, ABCA9, FRAS1, NASP, SLC39A12, SLC25A42, ABCG2, GRIN3A, TIMM8B, ARF5, RAB25, GRIA1, SLC6A4, FXYD4, RAB2A, NAPG, VPS13A, DUOXA1, ORAI1, RAMP1, SLC7A9, SNX32, ABCB1, SLC28A3, ACTR1A, APOM, RAB35, LRP10, PIK3R2, AHI1, ATP6V1D, RAMP3, SLC6A3, SLC10A6, MMP13, TMPRSS13, LGALS3BP, IFT27, ASIC4, APBA2, SEC24B, IPO4, CHMP6, ALMS1, SLC24A3, CHMP4C, SLC16A6, SLC29A3, BBS2, OSBPL7, EXOC1, TRAPPC8, LRP6, CHRNA9, ABCG4, IFT25, SLC30A6, SLC25A16, ADD2, AP4E1, GABRR2, RRBP1, DDX19A, ABCA6, SLC47A2, SPTBN2, SLC1A3, HTR3A, PRKCB, AQP3, KDELR2, RAB43, ADCY6, SLC26A9, SLC71A1, NSG1, HIKESHI, SLC39A4, ABCC2, NSMAF, ASIC1, MSR1, TNK2, SQSTM1, CLCN1, CD5, RAB20, STIM1, CHMP3, SCN9A, TIMM50, STARD5, UBAP1, SLC6A6, ATG16L2, RANGRF, AP2A2, KCNF1, SLC26A7, KCNE3, APLP1, LOXHD1, CACNA1G, CLCNKA, CXCL16, ARPIN-AP3S2, CLCN6, SNF8, ABCB10, KCNQ3, GJA1, AMPH, APBA1, CNNM4, SLC6A7, MCUB, CHMP1A, ABCC12, HIP1, PPID, P2RX1, ADIPOQ, SNX3, SLC30A8, CAMK2B, RAB34, CNGA3, SLC16A9, SLC25A45, SLC49A3, ANO7, SLC6A5, SCARB2, CLCA4, ATP6V0E2, ACAP1, SLC32A1, PRSS12, APOF, KCNU1, RANBP6, KPNA5, SAR1A, STX1B, RAB12, ATG16L1, ATP1B2, SLC4A5, WWP1, TOMM40, GJB3, SCAMP2, DNAJC13, TRIM3, VAMP2, SCARB1, CPNE1, STXBP6, YWHAZ, TRPV2, TRPM7, CLCN2, MACIR, SGK3, APOA5, MYH9, SV2B, RAB15, SLC5A4, UBC, MIB1, ARAP3, KCNC4, SENP2, SNX16, RGPD6, SLC39A9, GOLT1A, KCNQ2, COL1A1, RGPD5, CACNA1H, SNAP29, VRK1, VPS36, LRP4, GABRR3, SLC35D2, CACFD1, BCL2L1, PDLIM7, SLCO1A2, MFSD8, AGAP1, SAR1B, SLC9A8, RAB11B, ABCG5, SLC39A10, SLC22A16, SFTPD, LRP12, ENY2, SLC43A1, SLC5A12, PIK3C3, SLC2A9, SORT1, RNASEL, SLC17A2, CATSPER4, APOL5, RAB38, KCNV1, NUP107, TIMM13, TIMM22, NPIPA1, DENND1B, SNX11, AP3M2, IPO11, GAPVD1, SLC2A11, GABRB3, PANX3, SYS1, TBC1D20, SLC4A8, KCNJ1, SLC45A1, PKD2L2, MS4A12, SLC25A24, VAMP8, NCS1, CNTN2, TBC1D17, KCNA1, COL3A1, DUOXA2, SLC11A2, SCN11A, CPLANE2, ARF4, NBAS, SCNN1B, PKD1, TSNAX, EIF5AL1, SNX27, SLC39A1, LDLRAD3, PLA2R1, RIN1, ATP10A, LCN2, DENND2A, TPR, SLN, EXOC4, SLC30A10, GGA2, ATG3, CACNA1D, STIM2, CHMP1B, ATP13A4, GABRA1, RGPD4, FXYD1, ASGR1, BBIP1, SLC30A7, SLCO2B1, ACTN4, NFKBIA, SLC8A2, SLC71A2, CDC50A, TOMM20L, COPB1, CHMP4A, RABEP2, CSN1S1, LIN7C, ADCY4, PIK3R1, POFUT3, ABCG1, SFXN5, GJD2, ERGIC3, WASHC5, PSTPIP1, SLC18B1, ATP13A5, WIPF2, SLC9C1, LRP2, ZFAND6, PDCD6IP, FNBP1, ACHE, WASHC1, OS9, SEC24A, SCNN1A, SLC25A18, RINL, SDAD1, RAN, EQTN, TRIAP1, TOM1L1, SLC5A5, CAMK2A, RAB40C, NDC1, SLC39A6, STAB1, ATP6V1C1, CNIH4, SCN10A, RAB3B, GOLPH3, ERBIN, GRIN2B, SLC12A6, LRPAP1, ITSN2, LY75, CACNB4, SLC12A9, YWHAG, SNX14, SLC12A1, NPTX1, HK3, PLIN3, STX3, JAKMIP1, PPT1, SLC25A40, LIN7A, FYN, NALCN, GRK3, ATG4B, OSBP2, SERP1, KCNC3, APOBR, VPS16, SPIRE2, ABCC1, DCLK1, SORL1, ATG4C, KLHL12, HCN3, VPS37D, CACNG5, CLTA, KXD1, RILPL2, RYR1, SYNRG, SLC22A7, PIP5K1C, RAB2B, VPS52, TMPRSS15, MCOLN1, STXBP5, KPNA3, CHRNB2, SLC44A4, SLC25A13, TFRC, SSC5D, GGA1, IPO13, KCNK6, LRP5, CATSPER3, MLC1, GABRG3, CLTCL1, RAMP2, CD14, AP1S3, SLC12A3, CACNB2, XPO5, KCNB2, PLEKHF2, APOLD1, AHCTF1, TRAPPC4, NBEAL1, SVOP, NAGPA, NUP160, GPHRA, TRAPPC5, AP2S1, CACNB3, SLC2A8, DENND1A, P2RX7, SNX15, USE1, KPNA4, SLC25A48, ATP8B1, SLCO1B3, MCU, ATG7, KCNK3, ITPR1, SLC35A1, CLCN3, RAB32, CACNB1, KCND3, NSF, RINT1, KCNJ13, TRAPPC10, ABCC10, SLC6A2, PACSIN3, STX2, NUTF2, ADRB2, CLCA1, HCN2, SLC2A6, ANXA6, PIP, VPS41, APOC2, MPPE1, SLC47A1, CCL8, KPNA6, RHOB, TRPM2, TRPC3, SLCO2A1, ATP10D, SLC41A2, KCNJ5, HPX, ATP2B2, G6PC3, KCNH4, TRPC6, SLC2A14, CDK2, AAK1, TRPM4, SCN1A, PAM16, SLC36A1, GRK2, TRPV6, VPS11, AOC1, BIN1, ZFYVE16, SLC4A9, SLC5A2, AQP6, SLC30A9, KCNH1, MRS2, ABCF1, ITPR2, CCL5, ATP6V1E2, NMD3, ATG10, TTYH1, TRAM1, GCC1, CLINT1, SIGLEC1, SLC16A7, ANKRD27, RABEPK, SLC13A2, SLC5A1, CLCNKB, CALCA, SCN4A, EEA1, GDI2, CHKA, CALY, OSBPL5, SLC4A7, SLC22A1, YKT6, KCNK7, PRG4, SEC61G, KCNJ8, SYTL2, STX19, SLC5A7, HVCN1, CTNS, ABCA13, CDC50B, OCA2, GABARAPL2, KDELR1, SLC25A44, CHMP5, RAB11A, SCN5A, RUBCN, VLDLR, RAB3IL1, STX11, GOT2, SLC25A41, IGF2R, RGPD3, KPNA2, MX2, AAGAB, SLC22A23, AP2A1, SLC4A11, ERGIC1, TOMM7, TAP1, MICU1, RANBP2, KCNJ14, ARFGEF2, MCM3AP, HAP1, MRC2, RAB1B, CD36, SAA1, XPO6, HSP90AA1, ATP8B2, SLC25A22, RAB4B, SSC4D, RAB6C, TSPO, AQP10, CORO1A, SNX1, APPBP2, UNC80, BSPRY, VPS37A, PGAP1, NDUFA9, SLC22A4, ABCC4, TRPM1, FXYD7, CSN3, ATP10B, PEX3, KIF13A, AP5M1, SLC23A2, KCNJ10, TRPV5, TRPM6, SPNS3, SFXN3, ARFGEF3, APOL4, AQP9, RAB7A, TSNARE1, SUSD2, COPB2, LRBA, ATP12A, SLC18A1, APOL3, PICALM, KCNN4, SCAMP4, MTX2, SGK1, APOD, CACNA2D1, SLC9B2, ANO9, IPO7, SLC18A3, KCNK12, ATP2A3, NPC1, ATP6V0D1, ABCA4, NUP155, EZR, ATP6V0E1, ABCB6, PSEN2, VTI1B, PLCB3, ABCD3, SLC22A17, SFXN1, RGPD2, MYO6, SH3GL3, SLC22A12, ENDOU, GJC2, RAB36, SLC29A1, HLA-DMA, ATP2C1, COPZ2, AZGP1, SLC46A1, XBP1, ANO10, CALHM1, GM2A, SLC9A2, RAB19, TRIP11, VPS13B, KCNN3, ENPP3, COG2, CNGA4, SLC25A10, RGPD1, SLC2A10, TRAPPC11, NUP153, MYO1E, BLOC1S1, OSBPL1A, HSPH1, USO1, LRP8, ABCC9, PKD1L1, ABCD2, SYT13, SLC26A1, PKDCC, AP4S1, CATSPER1, CATSPER2, TRPC7, OSBP, KCNE1, ADM, OSBPL2, WDFY4, HTT, VPS50, VDAC2, ATP6V0C, SVOPL, RILP, OSBPL9, SELENOK, DTNBP1, SLC22A3, ATP1B1, SFT2D3, STON1-GTF2A1L, ARF1, CCZ1, MFSD1, ZP3, LIN7B, CACNA2D4, CYTH1, LDLR, SEC63, DMBT1, TOMM40L, KCNJ16, TRAPPC3L, CETP, KCNG3, CD163, AMN, ATP6V0A2, CCZ1B, SLC22A13, KCNA3, TINAG, RAB5B, GJA10, MON1A, SLC22A25, COPE, KCNA10, ABCC11, COLEC12, CACNA1S, SLC7A10, CHMP4B, TNKS, SLC39A13, GJA4, COPZ1, TOMM5, AP4B1, SEH1L, PANX1, DENND5B, AP5B1, SLC10A7, KCNJ9, GOLGA4, RAB26, SLC7A7, ADCY9, SLC25A36, NUP210, ARL6IP5, COG5, CACNG8, CUBN, STX1A, FLVCR2, TMEM38A, RAB44, SLC16A13, ABCC5, GHR, SNX31, SLC7A6OS, SGK2, FKBP1B, C2CD5, SLC17A9, STXBP5L, TPCN2, CENPF, CDH13, ENPP1, TRPC4AP, RAB3C, COPG2, FLVCR1, ATP6V1C2, VRK2, MRC1, DNAJC15, RIN2, RAB8B, UCP3, EXOC6, SLC24A2, CLN8, VPS26A, SLCO4A1, SLC38A10, RHBG, STARD3, RAB11FIP2, SLC10A2, SFT2D2, SLC15A4, SLC22A8, CACNG1, RAB8A, SLC38A7, SLC9D1, SLC22A14, KCNN2, LOXL2, SLC16A1, AKAP6, SLC38A8, SCAMP1, RYR2, CNGA1, EXOC2, WDFY3, SLC45A3, DENND5A, RASA3, KCNS2, MAPK8IP3, GOLGA1, PLIN2, TULP1, SLC37A1, SLC25A39, SLC6A13, CD6, KLC1, DBNL, SCNN1G, CLTB, PI4KB, MCUR1, PLCZ1, RUFY1, SBSPON, ADD3, ANO3, APOL2, SLCO1B1, SCN2A, STARD4, SLC6A12, TVP23B, CLVS2, SLC39A7, SLC3A1, VTN, SLC26A3, SLC35B3, STX10, OSBPL3, RAB29, ABCC6, SIGMAR1, ZMAT3, NACAD, STX6, VPS29, SMDT1, SYNGR1, TBC1D4, UNC119, CACNA1A, TIMM23, G6PC1, SCN8A, SLC16A5, SLC18A2, SLC75A1, GGA3, SLC24A1, SLC12A4, COG7, PHAX, AAAS, KCNK17, SLC7A11, SLC22A2, HOOK3, SLC30A1, BBS5, SLC35A3, SLC2A3, SLC25A32, HOOK2, SLC25A4, COL4A1, CFI, CADPS, GLE1, SLC16A12, ITGB1BP1, SLC26A6, OPTN, HBB, SLC9A5, SLC1A6, CCL3, ORAI2, SERP2, ARF6, ASGR2, SLC7A2, ADD1, EIF5A, STX12, TRIP10, CHP2, CACNG3, SNX30, AP5Z1, IPO8, ATP1B3, STXBP1, SNX5, AP1G2, SH3GL2, SLC1A7, RASSF9, CLCN7, ABCB9, AQP7, SLCO1C1, CAMK2D, CANX, AMBP, SEC61B, TIMM17A, SNX18, CYB561, CHP1, SLC17A3, CACNG2, SLC25A30, MYO5B, COMMD3, SLC60A2, GABRA4, RAB1A, PAN3, SLC60A1, SLC15A5, ILDR1, TGFBRAP1, INPPL1, SLC8A1, RAB31, SLC2A13, TRPM5, ATP8B3, SLC17A6, DNM2, RPL11, FTL, SLC2A5, DNM1, ABCE1, KCNQ5, SLC30A4, ARL3, CLVS1, STX16, RAB11FIP1, ATP1A2, KCNIP4, NUP93, BBS1, NEDD4L, PRKACG, GABRB2, CACNG7, DOP1B, OSBPL6, RFT1, BET1L, APOE, KIFBP, SNX21, CACNA1C, SCN7A, VPS37B, AP1M2, HTR3D, SPNS2, GABRA2, ATP2C2, TMPRSS5, S100A13, KCNA6, RILPL1, SLC30A2, CAV3, LYST, TRAPPC6A, ATG4D, SLC13A4, NACA2, AVP, SLC15A2, AP2M1, TMED5, VDAC1, EXOC8, P2RX4, STEAP1, GPR155, ABRA, AP4M1, PSEN1, SLC39A8, SEC31A, SLC1A2, ESYT2, APOL6, RAE1, ARFGAP3, CASQ2, SLC16A4, ATP6V1B2, RAB37, STAM, DNM1L, SLC26A5, SLC40A1, SPTBN4, SLC37A3, AP1S1, SLC38A3, LSG1, RAB21, IPO9, HTR3B, TRPC4, ABCB11, ANKFY1, SLC22A9, KCNJ15, TIMM9, SLC35B4, ARL6, SCGB3A2, RAB30, SLC27A4, HP, STXBP2, SLC9A4, AQP8, ATP2A1, UNC119B, SLC14A2, ANKH, CDC37, MCOLN2, CALCRL, SLC5A6, PACS1, SLC23A1, RAB13, ABCB4, ATP4A, SH3GL1, RASEF, RHOD, RAB39A, SLC43A2, SLC12A8, NUP35, SLC25A23, CHRNA4, NUP214, PRKAR1B, ABCA7, SEC61A1, STX18, VPS33A, PKD2, APBA3, PUM1, SLC2A12, MTTP, SEC62, TIMM21, SLC35D1, ATP6V1A, SLC26A8, RHBDF1, GOSR2, BECN1, MIA3, KCNMB4, VPS35, UNC79, NBEA, VPS53, TFR2, HGS, ABCA10, ABCC8, NUP43, SLCO4C1, GBF1, VPS51, KCNIP2, TVP23C, SLC5A8, APOC4, POM121, STX8, RALBP1, EHD2, GABRA5, TMED7, LRP3, SLC22A10, NUP205, SLC44A5, SLC37A4, STX17, PML, RAB27B, SLC16A3, PRELID1, DNAJC19, AP1M1, SNX20, RAB3D, HRAS, RBSN, SLC9C2, COL1A2, AKAP5, NUP98, ITPR3, DNM3, KCNG4, KCND2, SLC9B1, RHCG, SARAF, SNX33, TRPM8, CASQ1, STX4, SLC1A1, PRKACB, PKD1L3, KCNQ4, TMEM266, ABL2, GRIN1, TMC1, KCNE2, AP3S1, AQP11, NLGN1, DPY30, SLCO3A1, SH3D19, SLC9A3, PTPN23, ACKR3, KCNAB1, ABCA12, KCNA7, SCN1B, CACNA1E, ASIC2, SLC4A2, NMUR2, APOC1, RAB3IP, KIF1B, SLC9A9, SNX25, APOA2, ARHGAP21, ANO8, GJA5, LMAN2, CACNA1I, SLC67A1, SLC25A12, SLC6A20, EPN2, KCNN1, STAB2, ESYT3, BET1, GOLT1B, SLC30A3, ATP1A3, KCNJ3, TSC1, PKDREJ, YWHAB, AQP1, SLC39A2, SLC8B1, NACA, KLC2, BTF3, VPS45, KCNQ1, UCP2, KCNJ6, STXBP3, KPNA7, SLC27A1, PON1, RAB18, GOSR1, VAMP4, CNIH1, STON2, GABRR1, RAB24, RHBDF2, SCFD2, SLC6A15, SLC6A1, ERGIC2, SCN3B, SCN3A, TRAK1, FXYD6, GRIN3B, RAP1A, PLEKHM1, STX5, SLC26A4, SLC25A25, KCNIP3, CD163L1, VPS39, SCAMP3, SLC4A3, SLC5A10, WASHC4, VDR, SLC25A17, CFTR, KCNS1, SLC25A31, SLC6A19, FKBP15, SLC22A6, APOA1, KCNA4, PDE2A, ATP4B, SLC15A3, PLTP, FXYD3, CCDC93, ARCN1, DDX19B, SLC16A8, TRAPPC1, EPS15L1, ECT2, HPR, SLC2A2, SLC22A5, NUP88, CACNA2D3, SEC16B, KCNMB2, KCNMB3, SLC17A1, KCNH2, CHRNB3, SLC5A11, NUP188, GOPC, TRPC1, VPS4B, VDAC3, STAM2, PRKCI, HOOK1, UCP1, SEC23A, TOMM22, CCT6B, SLC25A21, RAB11FIP3, SLC9A1, PLD2, SCNN1D, SLC13A5, TOMM6, MTX3, SLC10A5, CEP41, COG3, TOM1L2, SLC25A19, CDKN1B, SLC17A5, SNX8, SNX9, KIF13B, SLC16A14, COPA, ALB, PACSIN2, KCNK18, SLC24A4, CRACR2A, SLC33A2, ABCG8, SEC24D, TRPA1, CSNK1G2, COPG1, RAB6D, GJA8, AP3B2, ANO5, SLC17A4, COMMD1, NECAP1, KCNJ2, GAS6, NUP133, HSPA8, RABEP1, CSNK1G3, SLC4A1, ARC, COG1, SLC7A5, TMPRSS3, SLC41A1, CORO7, ASIC5, HCN1, AP5S1, KCNG1, SLC39A11, TRAPPC3, VPS18, PEX19, C9orf72, STARD6, SLC46A3, GABRG2, ATP6V1B1, PACSIN1, REPS1, SLC16A10, KCNJ11, SLC37A2, HBA2, ABCA5, CHRNA7, TVP23A, ATP2B1, MON1B, XPO4, TRAK2, TUSC3, SPARC, MYO1C, TIMM10, CYTH2, USP20, NUP58, SEC31B, SLC4A10, ABCB8, KCNB1, SLC35B2, ENPP2, TESC, SV2C, SLC22A15, RAB5A, VAMP1, BLOC1S3, FNBP1L, SH3BP4, SLC10A4, SFXN2, VPS33B, RAB4A, USP33, SLC24A5, TRAPPC6B, NUP42, VPS54, HCN4, TSC2, KCNH3, VTI1A, PKD2L1, SLC16A11, BBS4, KCNAB2, CUTC, AP3M1, SLC6A9, KCNMB1, KCNK16, PEX14, KCNC2, CXCR2, SLC22A11, UBB, ATP6V1G2, SLC35C1, PLEKHA8, CLCA2, CEP290, PRF1, SLC4A4, RAB22A, ZW10, NUP37, SLC22A31, ATP8B4, ATP1A1, SLC17A7, SLC20A2, NMUR1, ATP2B4, TSG101, SLC27A6, NUP54, ABCB5, GULP1, MAMDC4, TRPV1, BBS7, ATP1A4, ADCY8, SLC12A7, OSTM1, KCNT2, ADCY1, SLC2A1, ANO4, KCNH7, BLOC1S4, SLC1A5, NBEAL2, CYBRD1, RAB3A, SLC2A7, SLC29A4, SLC26A11, SLC39A14, SLC12A5, AP3B1, TPTE, AQP2, ATP2A2, PLN, ABCA2, ADAMTS9, EIF5A2, SCARA3, TAP2, JAGN1, FHIP1B, FXYD2, MICALL1, FCHO2, FCHO1, GABRA6, HHIPL1, TRAPPC2L, SLC22A24, RAB17, NME1, RAB27A, COLEC11, SCAMP5, MFSD6, NXT1, CLEC9A, GJA3, HIP1R, GPM6A, MYO5A, SLC34A3, HMOX1, CFHR4, APOC3, PEX1, GPIHBP1, BBS9, OSBPL8, CERT1, CSE1L, SLC26A2, HK2, PICK1, KCNK10, RYR3, NAPA, CXCR1, SNX6, MARCO, VAMP5, SLC6A18, SLC44A1, KIF20A, LOXL3, HTR3E, ESYT1, SEC23B, KCNH5, GLRB, ABCC3, YIPF5, SLC17A8, KCNMA1, RHEB, BNIP1, FABP3, SCN2B, AQP5, SLC67A2, GABARAP, DGKD, ZFYVE9, SFT2D1, RAB40B, TMPRSS2, SLC23A3, SLC12A2, SLC13A1

Column: Table3.XLSX-Prostate_cancer_seed_genes-Table_S3a_Seed_gene_list_based_on_prostate_cancer_and_common_biological_domains
Caption: each of the four biological domains selected within each gene list (Supplementary Excel Tables **S3**)  Click here for additional data file
Genes (21): JAZF1, TNRC6B, THADA, KLK3, CTBP2, MCAT, TET2, EHBP1, HNF1B, LMTK2, IGF2, MSMB, PPP1R14A, PACSIN2, SLC22A3, KLK2, NKX3-1, PDLIM5, ITGA6, TTLL1, BIK
